Source: Rummagene, which extracts columns of genes from supplementary tables. Genes are given as human symbols even where the study used another organism, and not in the table's order.

Genes (11): HDAC10 HDAC5 HDAC7 HDAC9 SIRT2 SIRT3 SIRT4 SIRT5 SIRT6 SIRT7 ST6GALNAC4
Column: ijms-21-04281.nxml--Family
Caption: SIRT1-SIRT7, and class IV (HDAC11) based on phylogenetic and sequence similarity to yeast deacetylases (**Table 1**)  Classification of HDACsZn2+-dependent HDACsIIHDAC5HDAC7HDAC9bHDAC10IVNAD+-dependent HDACsSIRT2SIRT3SIRT4SIRT5SIRT6SIRT7

Paper: PMC7349873
